Paper: PMC3028961
Source: Rummagene, which extracts columns of genes from supplementary tables. Genes are given as human symbols even where the study used another organism, and not in the table's order.

Column: IJMR-132-579.nxml--Syndrome
Caption: different mutations56. Ten different subtypes have been described along with two autosomal recessive syndromes (**Table**)  Long QT and Jervelle Lange-Nielsen syndromes: Genetic defects and channel abnormalitiesKCNQ1KCNH2SCN5AANK2KCNE1KCNE2KCNJ2CACNA1CCAV3SCN4B
Genes (9): ANK2, CACNA1C, CAV3, KCNE2, KCNH2, KCNJ2, KCNQ1, SCN4B, SCN5A

Column: IJMR-132-579.nxml--Gene
Genes (10): ANK2, CACNA1C, CAV3, KCNE1, KCNE2, KCNH2, KCNJ2, KCNQ1, SCN4B, SCN5A
